Paper: PMC9102744
Gene lists read by software from the paper's tables and supplementary files (Rummagene). Names were converted to human gene symbols, whatever the organism studied; row order is not kept.

Column: 13104_2022_6058_MOESM1_ESM.doc-0-Gene_Name
Caption: We first used DoRothEA to identify several potential regulators of JAGGED**1**  Additional file 1. This table shows all the transcription factors listed in DoRothEA that have an association with JAGGED1 as their target gene. SNAI2 (SLUG), SOX2, and SOX13 had DoRothEA levels of A, B, and C, respectively. The other 32 transcription factors had DoRothEA levels of D. The line number indicates the corresponding positions in DoRothEA
Genes (35): ELF3, ETV4, TP63, SPI1, IRF1, FOXA1, GLI2, TP53, CEBPA, HNF4A, KLF4, SOX13, BCL11A, TCF12, DNMT3B, STAT1, TFAP2C, PPARG, RELA, HNF1B, ESR1, RBPJ, SOX2, CTCF, RUNX3, E2F4, NANOG, GATA2, FOXP1, EGR1, PRDM14, SNAI2, KLF6, REL, MITF
